Paper: PMC7728758
Source: Rummagene, which extracts columns of genes from supplementary tables. Genes are given as human symbols even where the study used another organism, and not in the table's order.

Column: 41467_2020_20138_MOESM18_ESM.xlsx-Sheet1-Supplementary_Data_16_Top_100_human_converted_genes_up-regulated_after_RANKL_exposure_in_mouse_mammary_gland_and_tumor_in_vitro_cultures
Caption: Supplementary Data 16
Genes (100): TJP3, FOXA2, CC2D2A, MAPK11, PSMB9, NFKBIE, BEND4, PTPRG, ZMYND15, LTB, TAP2, IL1B, IGFALS, TNIP1, BEND5, ZMYND19, C3orf80, SLC39A4, IFNGR1, RNF19B, PLXNB1, PDE2A, MAPK1, KIFC1, HAS2, LTBP2, SLC5A8, NFKB2, TRIM47, UPP1, HDAC9, TNF, FAS, ARMCX4, HNRNPA3, SLC5A9, CFB, RND1, CD47, ICAM1, PLEKHS1, CHADL, MUC15, ANO6, BACE2, C3, NRP2, SPNS3, TRAM2, PLXND1, EFEMP1, CTNNAL1, HLA-C, PAPSS2, IL23A, NFKBIA, EXOC3L4, CSMD1, KIAA1328, TRAF2, IFNGR2, TRAF3, DCLK1, CCDC141, BPIFB1, PARP14, ST8SIA4, FLRT3, RAB20, BCL9, GALNT18, TUBB2B, MX1, MT1M, TRAF1, EPGN, LBH, C1QTNF1, RELB, TNFAIP2, TRIM5, BCL2L15, UBD, SLCO3A1, LMNB1, TNFAIP3, ECSCR, C1orf115, CXCR4, CXCL10, BIRC3, IL18R1, GSDMD, HP, SCIN, ADAMTS9, CXCL16, EPN2, ADAMTS8, DRAM1

Column: 41467_2020_20138_MOESM18_ESM.xlsx-Sheet1-Unnamed_1
Caption: Supplementary Data 16
Genes (58): UBD, VCAM1, CDKN1A, RGS16, RNF125, PDGFB, IFNGR2, RAB20, NFKBIA, CD47, BIRC2, WNT4, TLR2, FUS, SAA2, SLC2A4, HP, ARC, EPN2, ADM, NUDT7, C3, ARRDC4, IRF1, CX3CL1, CFB, NFKB2, MAFG, TNFAIP2, IGFBP3, CCL20, BCL6, ZMYND15, IFNGR1, SLC15A2, ZC3H12A, RELB, FAS, BCL3, SEMA4C, NFKBIE, SLC31A2, SOAT1, NOXO1, BIRC3, ZFP36L1, CXCL16, PLSCR1, RGS11, NCOA7, EGR2, PDE4B, ARHGEF3, ICAM1, TNFAIP3, RSPO1, SF3B3, TNF

Column: 41467_2020_20138_MOESM18_ESM.xlsx-Sheet1-Unnamed_2
Caption: Supplementary Data 16
Genes (100): SLPI, NCOA7, WNT11, TRAF1, RND1, STX11, IRF1, BIRC3, RELB, FNBP1, NOXO1, HMGA1, TLR2, IL18R1, BCL3, NUDT7, ZFP36L1, ST3GAL3, GADD45A, MFHAS1, NUAK1, CBX7, PFKFB3, PMAIP1, RAB20, ADAMTS9, CD47, SYT13, JAG1, IL23A, SEMA4C, ABTB2, ITGAV, SCIN, PARD6B, TNF, RGS16, LTB, HP, GAD1, IL1RN, BCL2A1, FOXA2, CSF2, CALCB, CCND1, IFNGR2, IFNGR1, FUT4, PAPPA, CXCL16, PTHLH, PDGFB, TRIM47, SLC25A25, ITGB6, DTX4, BIRC2, CXCL10, ZBTB7C, PIK3R5, VCAM1, PLSCR1, UBD, HS6ST1, GRPEL2, PPP1R12B, SLCO3A1, PGLYRP2, INHBA, SERPINA3, SPIB, CSF1, NFKBIA, ADAMTS8, CCL20, CCL2, TNFAIP3, C3, EXTL1, GDPD5, TNFAIP2, ARHGEF3, EDN1, PGLYRP1, PARP8, NFKB2, ICAM1, CX3CL1, RSPO1, KRT16, CFB, MYO1B, SOAT1, IKBKE, TNIP1, GLIPR2, NFKBIE, ARRDC4, PARP14

Column: 41467_2020_20138_MOESM17_ESM.xlsx-Sheet1-Supplementary_Data_15_Gene_name_and_weight_of_the_RANK_and_RANKL_metagene_signature
Caption: co-expressed at baseline with RANK and RANKL mRNA, respectively (see “Methods” and Supplementary Data **15**)  Supplementary Data 15
Genes (91): ARSB, MCTP2, CHODL, ABI3, TNFRSF11A, CD58, ISL1, TRPV2, RELB, RRAS2, SH3BP2, AMPD3, UNC13D, HAVCR1, UPP1, SEMA7A, XPNPEP2, SPATS1, NFAM1, SCARF1, MRPS15, RNF19B, SERTM1, PTPN7, FCHO1, NXPE2, NFKB2, SUCNR1, RUNX3, FUOM, POPDC3, PTPN22, IL7, DAZL, MYD88, TTC24, TMC6, RIN3, CXCL5, SLC39A12, IKBKE, KLRC1, VNN1, CCNYL1, TM4SF19, GMIP, SULT1B1, TMIGD2, IL31RA, BMAL2, IL15, RGPD1, HMSD, SLC43A3, HKDC1, HK3, SLC45A4, TNFRSF11B, ESYT3, ICAM1, EIF4E2, ACTN2, ST18, KLRD1, WDR49, CEACAM21, TRAF3, STK11IP, NFE2L3, ST3GAL6, UBASH3B, SLC16A10, CD4, CXCL3, RGS10, BCL2A1, NIPAL4, MYLK3, TNFRSF9, AMBRA1, LILRB4, CD84, TANK, IRAK3, MATK, APOL1, TMEM38B, CHST2, F5, TMC1, CSF1

Column: 41467_2020_20138_MOESM17_ESM.xlsx-Sheet1-Unnamed_3
Caption: co-expressed at baseline with RANK and RANKL mRNA, respectively (see “Methods” and Supplementary Data **15**)  Supplementary Data 15
Genes (97): MRPL35, ANKAR, TRAPPC3, RABGEF1, ST7L, FAM229B, TNFSF11, SMIM12, EXTL1, CLCN1, TAS1R1, GYPA, GRHPR, FSTL5, MRPS33, DAGLB, ATP5PO, CARTPT, SULT1B1, C10orf143, TG, SUCLG1, ZNF280D, ZBTB8A, JDP2, PTRHD1, ZNF8, NMNAT1, GPATCH3, L1CAM, MTHFR, SETD3, PPP1R36, ANKFN1, ATP5MF, MRPS15, NFATC1, LAMTOR4, ASL, TPH1, NYAP2, RGS1, DENND2A, ZP1, RGS2, PRPF31, SLC13A3, PHETA1, SPATA7, TFPT, ARPC1A, SNX25, PCBP3, SLC9B2, ZNF865, FNDC5, DHDDS, FOCAD, NLRP8, RAG1, SEL1L2, ERRFI1, SLC35B3, IAH1, ZNF596, KRIT1, GNPTAB, SUPT3H, HYAL1, SWT1, MRRF, BNIP1, NDRG4, CREG2, EIF2B3, GABRB3, FHOD1, RARS1, MMP9, CXCL13, NECTIN3, ATP5PF, SENP8, ACYP2, ZNF784, FAM20C, NLRP13, OLFM3, PLA2G4D, BANP, HSPBP1, SNX5, DNAI4, CCDC107, NEFH, GHRHR, DENND1A
